Paper: PMC11905043
Source: Rummagene, which extracts columns of genes from supplementary tables. Genes are given as human symbols even where the study used another organism, and not in the table's order.

Column: ADVS-12-2403992-s003.xlsx-Sheet1-Gene_Name
Genes (12): GAPDH, HSPA5, ATF6, DDIT3, GPX4, ACSL4, TFRC, ATF4, FTH1, EIF2AK3, ERN1, CHAC1

Column: ADVS-12-2403992-s001.xlsx-Sheet1-Gene_Name
Genes (19): ERN1, DDIT3, IL18, ATF4, GPX4, EIF2AK3, GAPDH, TFRC, CHAC1, BCL2, MCU, ANXA2, BAX, HAVCR1, FTH1, LCN2, CD44, ASCL4, HSPA5
